Paper: PMC10126837
Gene lists read by software from the paper's tables and supplementary files (Rummagene). Names were converted to human gene symbols, whatever the organism studied; row order is not kept.

Column: Table1.DOCX-1-Primer_Name
Caption: Click here for additional data file
Genes (7): SLC4A1 GYPA ICAM4 IL33 HBA1 IGFBP6 TFRC

Column: Table1.DOCX-2-Cell_Surface_Marker
Caption: Click here for additional data file
Genes (7): GYPA CD163 SIGLEC1 SPN TFRC PTPRC CD93
